Paper: PMC9585938
Source: Rummagene, which extracts columns of genes from supplementary tables. Genes are given as human symbols even where the study used another organism, and not in the table's order.

Column: Table1.XLSX-JIMT-1_anticorrelations-Unnamed_1
Caption: Click here for additional data file
Genes (479): A4GALT ABCA3 ABCA4 ABCG1 ACHE ACP5 ADAM11 ADAM33 ADAMTS17 ADAMTS4 ADGRB1 ADGRF5 ADGRG2 ADSS1 AEBP1 AGMO AKAP12 ALK ALPL ANGPT2 ANKRD33B ANKRD55 ANPEP ANTXR2 AOC1 APLN APLP1 APOBEC3G AQP1 ARHGAP22 ARID5B ARMH1 ASIC3 ATP1A3 ATP1B2 ATP8B3 ATRNL1 AXIN2 AZGP1 BCL6B BFSP1 BLACAT1 BMP8A BOC BRDT BSN C10orf90 C12orf56 C15orf62 C1QL1 C1QTNF1 C1orf105 C3orf70 C9orf153 CA12 CABYR CACNA1A CACNA1H CACNA2D2 CACNG8 CASS4 CATSPERG CCDC13 CCDC160 CCDC33 CCDC69 CCM2L CCNA1 CCNP CD40 CDC20B CDH13 CDH22 CDH23 CDKL3 CDKN1A CDO1 CHD5 CHRM1 CHRM4 CHRNA3 CHRNA7 CKMT2 CLDN9 CLIC6 CLSPN CLU CNFN COL16A1 COL1A1 COL27A1 COL7A1 CORO1A COX6B2 CPEB1 CPNE5 CREB5 CRISPLD1 CSF2RB CSPG5 CSRNP2 CTAGE1 CTCFL CXCL12 CYB5R2 CYP24A1 CYP4F22 DAZL DCDC2 DCLK1 DISC1 DKK1 DLGAP1 DLL1 DLX4 DNAH10 DNAH3 DNAJA4 DNAJC22 DNALI1 DNHD1 DOCK8 DPF1 DPPA2 DRC12 DUOXA1 DYNC1I1 EBI3 EEIG2 EFEMP2 EGFLAM ELAPOR1 ELAVL3 ELF5 ELN ELOVL2 ELOVL4 EMC10 EML6 ENO2 ERP27 ERVMER34-1 ESAM ESPN ESX1 ETV7 EXTL1 EZHIP F2RL1 FAM151B FAM228A FAM43A FAM9C FBN2 FCGBP FCMR FGR FHL1 FILIP1 FLT4 FMN2 FOXI1 FST G0S2 GABRR2 GAL3ST1 GBX2 GCHFR GDF15 GFRA3 GGT5 GGT7 GHR GJC2 GNG2 GNG4 GPR132 GPSM3 GPX2 GRHL3 GRIN2D GRM4 GSTM3 H2BC15 H3C8 H4C8 HAND1 HLA-G HMCN2 HOXA7 HOXD1 HR HRH1 HSPA1L HYAL3 ICA1 IFFO1 IGDCC4 IGF2BP1 IGFBP2 IGFBP3 IGFBP4 IL1R2 IL22RA1 IL2RB IL4I1 ILDR2 INA INKA2 INTS6L IRX4 ISLR2 ISM2 ITGA7 ITGB2 JPH4 KALRN KAZALD1 KCNG3 KCNH3 KCNJ14 KCNK15 KCNK3 KCNN1 KDM6B KHDRBS3 KIF5C KIRREL2 KLF2 KRT75 LAMP3 LAPTM5 LCK LDB3 LIMD2 LIPC LMOD1 LONRF3 LPAR1 LPXN LRG1 LRRC15 LRRC32 LTA LTB4R LTF LY6D LY6K LYPD5 MAB21L4 MAEL MAGEB1 MAL MAN1C1 MAP1LC3A MARCHF10 MC5R MCOLN2 METTL27 MFGE8 MFSD2A MITF MMP19 MMP2 MMP25 MMP9 MPP4 MRC2 MUC1 MUC4 MYL1 MYO16 MYO1G MYO7A NECAB2 NECTIN4 NFAM1 NFATC2 NFATC4 NHERF2 NHSL2 NPPC NPY1R NR4A1 NREP NRXN2 NTRK1 NTSR1 OBSCN OLFM1 OSCAR PACSIN1 PAPSS2 PAX2 PCDH10 PCDH19 PCYOX1L PDE4A PDE9A PDLIM3 PDZD2 PEAR1 PEG3 PELI1 PGM2L1 PGR PHLDA2 PIK3AP1 PIPOX PIWIL3 PKD1L2 PKP1 PLA2G4D PLCB2 PLCH2 PLCXD2 PLEKHB1 PLIN5 PLXDC1 PMEPA1 PNMA2 PNPLA1 PNPLA7 PODNL1 POLR2A POMC PRAME PRDM12 PRDM8 PRKAR2B PRKCG PRLR PROS1 PRR23A PRR29 PRR5L PSTPIP1 PTGS2 PTHLH PTPRH RAB37 RAB6B RAPGEF3 RASD2 RASGRF1 RASGRP1 RBFOX3 RBM24 RCN3 RCOR2 RELN REPS2 RET RFPL3 RGL1 RGL3 RGS7 RHBG RIMKLA RIPPLY3 RNASE1 RNASE7 RNF113B ROPN1L RRAD RYR1 SALL4 SBSN SCG5 SCHIP1 SCIN SCN4B SCNN1B SDK2 SECTM1 SEMA6A SEMA6C SFMBT2 SH2D3C SH2D7 SHROOM4 SIRPG SIX3 SKIDA1 SLC15A1 SLC16A9 SLC1A2 SLC1A7 SLC22A1 SLC40A1 SLC44A4 SLC6A12 SLC7A7 SLC7A8 SLC8A2 SLC9A3 SLCO5A1 SLFN12 SMAD7 SORL1 SPDYC SPIRE2 SPNS3 SPON2 SPTB SPTBN4 STAC2 STARD8 STING1 STK31 STRA8 SULT4A1 SUSD2 SYN3 SYT17 TACR2 TBX2 TBX3 TFAP2E TH TIE1 TMCC2 TMEM151A TMEM151B TMEM171 TMEM190 TMEM229B TMEM35A TMEM45B TMEM59L TMPRSS13 TNS1 TNXB TOR4A TP53INP1 TPPP3 TPRN TRAF1 TRIM36 TRIM55 TRNP1 TRPM1 TRPV3 TSPAN18 TSPYL6 TTC9 TTLL9 TTYH2 TUBA1A UCN2 UNC13A UNC5CL USP51 VANGL2 VASH2 VCAN VCX VIT VSTM2L VTCN1 VWA7 VWCE WFDC2 WNT11 WNT3A WNT6 YJEFN3 YPEL4 ZC3H12D ZCCHC24 ZFP92 ZNF157 ZNF534 ZNF560 ZNF620 ZNF697 ZNF699 ZNF878 ZSCAN5B

Column: Table1.XLSX-JIMT-1_anticorrelations-Unnamed_8
Caption: Click here for additional data file
Genes (139): ABR ACACA ADAM12 AFF2 AGAP1 AGPAT3 ALPK1 ANKH ARHGEF10L ARL15 ATP2B2 BCL11B BEGAIN BRSK2 CAMK1D CDKAL1 CHCHD6 CHLSN CLVS1 COL4A2 CPS1 CSGALNACT1 CSTPP1 CTIF CYB5R5 DENND1A DIP2C DIS3L2 DOCK1 DOCK10 DYSF EBF3 EHMT1 ENTREP2 EXOC4 FAM171A1 FARS2 FIGN FOXN3 FPR1 FTO GALNT10 GALNT2 GGACT GJA5 GMDS GNAO1 GNG7 GRAMD4 HDAC4 HIPK2 HOOK3 IFT140 IKZF2 INPP5A ITGB5 JAZF1 KCNMA1 KIRREL3 KLHL29 L1CAM LHPP LIAT1 LMF1 LOXL1 LPP LRMDA LRP5 LTBP1 MAML2 MBP MCF2L MCTP2 MGMT MSI2 MTHFD1L MVB12B NFATC1 NTN1 PACS2 PARD3 PARD3B PBX1 PCCA PCNT PDE1C PEPD PHKB PKP4 PLCH1 PPP2R2C PRKAR1B PRKCA PRKCZ QTGAL RARRES1 RASA3 RHBDL2 RNF213 RPH3AL RPS6KA2 RPTOR SCMH1 SCRIB SEL1L3 SEPTIN9 SH3PXD2B SH3RF3 SHANK2 SLC12A7 SLC47A1 SLIT3 SMYD3 SNX29 STK39 STX8 TBC1D16 TBCD TBL1X TENM2 TENM3 TERT TET2 TIGD5 TNS3 TRAPPC9 TSHZ1 TSNARE1 TTLL1 UTRN VAV2 VWA8 WDR7 WWOX XYLT1 ZBTB12 ZHX2 ZNF516 ZNF618

Column: Table1.XLSX-T-47D_anticorrelations-Unnamed_1
Caption: Click here for additional data file
Genes (449): AASS ABCA1 ABCB1 ABTB1 ACKR2 ACTN2 ACVR1C ADA2 ADAM33 ADAM8 ADAMTSL4 ADD2 ADPRH ADRB2 ADSS1 AEBP1 AFAP1L1 AFAP1L2 AKAP12 AKR1B1 AKR7A3 AKT3 ALDH3B2 ALPK3 ANK1 ANKLE1 ANKRD2 ANKRD24 ANKS6 ANO7 AP3B2 AQP8 ARAP3 ARMCX1 ARMH4 ART3 ART5 ARX ATP11B AURKC BCAT1 BCL6B BEX5 BICC1 BIK BMF BMP7 BNC1 BTBD19 C11orf96 C1QL4 C3orf80 CALHM3 CALML3 CALML5 CALY CAMK2D CAPN8 CAV1 CAV2 CAVIN2 CCDC122 CCDC136 CCDC184 CCNG2 CD247 CD5 CD6 CDH15 CDK6 CERKL CES4A CFAP53 CFAP74 CHRD CHRNB4 CHST1 CIBAR2 CLDN18 CLGN CLIP4 CNGB1 CNNM1 CNTN1 COCH COL11A2 COL16A1 COL28A1 COL4A2 COL6A1 COL9A2 CORO1A CORO2A CPT1C CRYAB CST6 CYBA CYFIP2 CYGB CYP1A1 CYP24A1 CYP27A1 DACT3 DAPK1 DCLK2 DERL3 DIO1 DLL4 DLX4 DMRTB1 DNAH8 DPEP3 DPPA4 DTX1 DUSP26 DUSP9 DYSF DZIP1L EGFLAM EGLN3 ELN EPAS1 EPDR1 EPHX3 EPHX4 ETV5 EVC2 FABP5 FAM131B FAM151B FAM171A1 FAM228A FAT1 FAT3 FBLN1 FBLN2 FBN2 FCGBP FES FGD5 FGF12 FILIP1 FNDC4 FOXL2 FOXL2NB FSTL1 GABRE GAD1 GAL3ST1 GALNT12 GDF6 GFI1 GIPR GLB1L3 GLIPR2 GLRX GNAO1 GPSM3 GPX1 GPX7 GREP1 GRIN2D GRM4 GSPT2 GUCY1A1 GUCY1B1 H3C8 HAL HCK HDGFL1 HHIPL1 HKDC1 HOXA10 HOXA9 HOXC12 HOXD13 HOXD9 HPD HS6ST2 HSD11B1L HSD17B2 HSPA2 HTRA1 HYAL1 IFFO1 IL11RA ILDR2 INPP5D IRX4 ITGB2 ITM2C JPH3 KCNMA1 KCNN4 KCTD12 KHDRBS3 KIF17 KIF21B KIF5C KLHL3 KLHL35 KLK11 KRT5 KRTCAP3 LAMB3 LAMC3 LGALS12 LHX5 LIMS2 LIPH LOXL1 LOXL2 LPAR3 LRRC43 LRRC4B LRRC71 LRTM2 LTK LY6D LY6K MAL MAP1LC3A MAP4K1 MAP7D3 MATK MATN2 MATN4 MDFI ME1 MEI1 MEIOSIN MESP2 MET MFSD6L MITF MMP14 MOV10L1 MPP1 MPZ MRC2 MSLN MUC4 MYO15A MYOZ1 MYOZ3 NANOS1 NAP1L5 NAV1 NCCRP1 NDRG1 NECTIN3 NEFH NEURL1 NGFR NHSL2 NINJ2 NKX2-5 NMB NMRK2 NOTUM NOX5 NPFFR2 NPTXR NR3C1 NR4A3 NR5A1 NRG1 NRP2 NRXN1 OTOA OVOL1 P3H2 PAG1 PAGE2B PAK6 PALD1 PALM3 PALMD PAPLN PAX6 PCDH10 PCDH17 PCDHGA2 PCED1B PCSK9 PCYT1B PDGFD PDLIM4 PHYHD1 PIK3AP1 PIK3R5 PINLYP PIWIL3 PLAAT2 PLAC8 PLAGL1 PLAT PLCB2 PLEKHB1 PLEKHG1 PLEKHG4 PLXDC1 PMP22 POMC POU2F2 POU4F1 PPM1N PPP1R14A PPP1R16B PPP1R1B PRICKLE1 PRKCG PROCR PRRG1 PRSS36 PSAPL1 PSORS1C1 PTCH2 PTGIR PTHLH PVALB RAB36 RAPSN RASD1 RASGRF2 RASGRP2 RASSF2 RASSF4 RASSF5 RBP1 RCBTB2 RCN3 RGS7 RNASEK RND1 RND2 RNF43 RSPO4 RTN2 RUNDC3A RUNX3 S100A14 SACK1E SALL4 SAMD5 SCD5 SDK2 SEPTIN4 SERPINB9 SERPINE1 SERPINF1 SGK2 SH2D3C SH3PXD2A SHOC1 SLC10A4 SLC12A3 SLC12A5 SLC15A1 SLC17A9 SLC1A3 SLC22A17 SLC22A31 SLC2A5 SLC30A2 SLC44A4 SLC45A3 SLC4A9 SLC5A11 SLC8A2 SLC9A3 SLCO2A1 SLIT1 SMOX SMPD3 SNPH SOCS1 SORBS1 SOX15 SPARC SPDYC SPEG SPMIP6 SPNS3 SPOCK2 SPRY1 SRL ST8SIA1 STRA6 SUN3 SVEP1 SVOP SYN2 SYNM SYNPO SYNPO2 SYT14 SYTL2 TBX4 TCF15 TDRD9 TEKT5 TEX14 TFAP2E TFPI2 THY1 TIE1 TMCC2 TMCC3 TMEM108 TMEM132E TMEM74B TNFRSF1B TNNC2 TNXB TOX2 TP53INP2 TP63 TRIM2 TRIM29 TRIM55 TRIM6 TRIM9 TSKS TSPYL2 TTBK1 TTC22 TTYH1 TULP2 UGT8 UNC13A UPK1B USH1C VANGL2 VGLL1 VILL VSIR VSX2 VWC2 VWDE VWF WIPF1 WIPF3 WNT5B YPEL2 ZDHHC19 ZNF229 ZNF257 ZNF880

Column: Table1.XLSX-T-47D_anticorrelations-Unnamed_8
Caption: Click here for additional data file
Genes (155): ABCC12 ADPRHL1 AGAP1 AGPAT3 AMER1 ANKFN1 APBB2 ARK2C ATP10A ATP11A BCL2 C1QTNF6 C1orf21 C5AR2 CACNG4 CADPS2 CBFA2T3 CCND1 CDKAL1 CELSR1 CELSR2 CLMP CLSTN2 CLYBL CMPK2 DAPK2 DDX60 DEGS2 DENND1A DHX58 DIAPH2 DOCK1 DUSP5 EEFSEC EIF4G3 ELAVL2 ELOVL2 EPSTI1 ERBB4 ESR1 EXOC4 FAM20C FAM216A FARS2 FAT4 FHL2 FLT1 FMN1 FSIP1 GFRA1 GPC6 GRB10 GREB1 GRIK3 GRIK4 GYG2 HDAC4 HS3ST3B1 HSPG2 IFI44 IGF1R IL6ST IMMP2L INPP4B INPP5A INSYN1 ITPK1 KCNF1 KCNH1 KCNK5 KCNQ5 LARGE1 LGR6 LMF1 LPP LRP8 MACROH2A2 MAML3 MAN1A1 MAPT MBOAT1 MBP MCF2L MEGF8 MGAT3 MGAT5 MGMT MPP7 MTHFD1L NAALADL2 NALF1 NBAS NECAB1 NFATC1 NOD2 NR5A2 NXPH3 OAS1 OLFM1 PARD3B PDSS2 PITX1 PLEKHA4 PPM1E PRDM11 PRKAR1B PRKCE RALGPS1 RBBP8 RHOH RIGI RNF213 ROBO2 RPH3AL RPTOR RTN4IP1 RUNX2 SCFD2 SCUBE2 SEPTIN9 SHANK2 SLC24A3 SLC26A1 SLC7A11 SLITRK4 SMYD3 SORBS2 SOX5 SPIDR SPRY4 SSTR2 ST8SIA6 STX8 SYT12 TBC1D22A TBC1D5 TBL1X TENM3 TGFBR3 THBS1 THRSP THSD4 TMPRSS3 TNS1 TNS4 TPO TPRG1 TRAPPC9 TTC7B VAV2 WT1 XYLT1 ZHX2 ZNF385B ZNF630
